Source: Rummagene, which extracts columns of genes from supplementary tables. Genes are given as human symbols even where the study used another organism, and not in the table's order.

Genes (5): ABCA1 GAPDH MMP13 MMP3 PPARA
Column: ECAM2022-9666963.nxml--Gene
Caption: 7500 Real-Time PCR System. Primer sequences and real-time PCR reaction conditions were shown in **Table 2**  Real-time quantitative PCR primer sequences and annealing temperatureGAPDHMMP-1MMP-3MMP-13PPARγLXRABCA1

Paper: PMC9584666
